Paper: PMC9142292
Gene lists read by software from the paper's tables and supplementary files (Rummagene). Names were converted to human gene symbols, whatever the organism studied; row order is not kept.

Column: ECAM2022-5886698.nxml--Gene
Genes (5): GAPDH, MMP9, NFASC, TJP1, TLR4
